Paper: PMC12411777
Source: Rummagene, which extracts columns of genes from supplementary tables. Genes are given as human symbols even where the study used another organism, and not in the table's order.

Column: fphar-16-1562774.nxml-TABLE_1-Protein
Genes (5): TCEA2, SERPINH1, LPAR1, HSPA6, NOL3
